Paper: PMC10559539
Source: Rummagene, which extracts columns of genes from supplementary tables. Genes are given as human symbols even where the study used another organism, and not in the table's order.

Column: 12964_2023_1308_MOESM1_ESM.docx-0-target
Caption: Kit Neuro, divided into two panels (A and B), can be found in Table S**1**  Additional file 1: Table S1. Capture bead composition of the MACSPlex EV Kit Neuro, human, panel A and B. Figure S1. Workflow and gating strategy for flow cytometry analysis of EV Neuro panel A and B. (a) Capture beads (CB) are incubated with isolated EVs. After washing, detection antibody cocktail (DA) containing APC-labelled antibodies against CD9, CD63, and CD81 are added. After incubation and washing, flow cytometry (FC) measurement is performed. (b) Gating strategy for flow cytometry assessment of signal intensities for each capture bead population in EV Neuro panel A and B. Figure S2. Number of detected events and background signals. (a) Background median signal intensities for each capture bead population (CB) after incubation with detection antibody cocktail (DA). Data was obtained from 10 individual measurements of MACSPlex buffer (MPB) with CB and anti-CD9/anti-CD63/anti-CD81-APC DA. Medians are represented as bars. (b) Number of detected barcoded beads used for estimation of median signal intensities (upper bold horizontal line: 50 events, lower bold horizontal line: 10 events). Note: While for most of the targets the number of detected events was consistently between 200 and 500, for BDNF, CD24, and CD56 it was repeatedly below 50 events​ (for BDNF several times below 10)​. This results in a small number of events considered to estimate the median signal intensities, which might hamper reproducibility of obtained data for these targets. Figure S3. Titration of EVs derived from glioblastoma cells – relative profiles. Relative signal intensities achieved with different inputs of NCH82 EVs (a) and LN18 EVs (b) corresponding to Fig. 3 (a) and (b), respectively. The graphs illustrate that despite different EV input, the EV profile remains stable for a specific cell line. Figure S4. Phenotyping of serum EVs from GB patients and healthy controls. (a) EV Neuro signal intensities for EVs separated from the serum of three GB patients by either SEC or combination of SEC and UC (SEC-UC). (b) Relative signal intensities as signal of target divided by the total signal of all markers (in %) of (a). Bars represent mean values. The graphs show that appending UC to SEC leads to increased signal intensity with a constant EV profile. (c) EV Neuro signal intensities for EVs separated from the serum of GB patients or healthy controls by SEC-UC. Corresponding to Fig. 4 in the main text. Note that different input volumes were tested in the GB and HC group, thus the means are not comparable. The graph illustrates the high variation of signal intensities between the individuals of a group and the absence of specific markers unique for the GB condition (or vice versa). Figure S5. EV Neuro signal intensities for EVs separated from the serum of MAD patients by CD81-immunoaffinity capture. Corresponding to Fig. 7a in the main text. Figure S6. Heatmap clustering analysis of all blood-derive [...]
Genes (31): ANPEP, BDNF, CD24, CD36, CD38, CD44, CD47, CD63, CD68, CD81, CD9, CDH2, CSPG4, CX3CR1, EGF, ERBB2, GFAP, ICAM1, IFNGR1, IGF2R, ITGA1, ITGA5, ITGA6, ITGB1, L1CAM, NCAM1, PECAM1, PROM1, PTPRC, THY1, VCAM1

Column: 12964_2023_1308_MOESM1_ESM.docx-0-target_1
Genes (19): ADAM17, APP, CCR6, CD180, ENO2, FCGR1A, GALC, GPNMB, ITGB2, LAMP1, MBP, MCAM, MOG, NEFH, PVALB, SLC16A1, SYP, TH, TUBB3
